Source: Rummagene, which extracts columns of genes from supplementary tables. Genes are given as human symbols even where the study used another organism, and not in the table's order.

Genes (36): PRDX4, TSPAN6, SHROOM4, ARMCX3, BCLAF3, TIMM8A, STS, MID1, IQSEC2, PGK1, EIF2S3, ZNF41, SYTL5, ARSD, AMOT, CCDC160, IRAK1, GLOD5, POF1B, ATP7A, HPRT1, UTP14A, KLF8, DKC1, ZC3H12B, OPHN1, SLC25A5, KIF4A, RPS6KA6, NAA10, MAGIX, EMD, PRPS1, FTSJ1, SYTL4, VGLL1
Column: 41598_2024_57771_MOESM2_ESM.docx-0-Gene

Genes (75): PAGE5, COX7B, PGAM4, NRK, NLGN4X, USP27X, PQBP1, NKAP, FOXO4, XK, PLP2, RS1, ERCC6L, PBDC1, HSD17B10, MED12, HCCS, SLC25A6, MAGEE2, ACOT9, SLC38A5, CCNQ, PTCHD1, RTL8B, OFD1, SMS, CCDC120, RBMX, REPS2, GLA, TSPYL2, PDHA1, VBP1, PJA1, ZNF182, CYBB, GPRASP1, IRS4, RPL10, NHS, HAUS7, FAAH2, FATE1, PHKA1, MCTS1, UBL4A, NUP62CL, EIF1AX, MPP1, ZNF711, VMA21, LAS1L, TAB3, SUV39H1, DACH2, CSTF2, G6PD, ZNF630, SPIN3, TRPC5, ABCB7, ARHGAP6, APOO, NHSL2, IDH3G, FANCB, APLN, ZNF81, NOX1, NONO, CENPI, PHF8, EFNB1, AIFM1, ZNF449
Column: 41598_2024_57771_MOESM3_ESM.docx-0-Genes

Paper: PMC10973514
